Paper: PMC12041266 (part 14 of 14)
Source: Rummagene, which extracts columns of genes from supplementary tables. Genes are given as human symbols even where the study used another organism, and not in the table's order.

Column: 41467_2025_59427_MOESM6_ESM.xlsx-DML_KO_vs_PEMT-Unnamed_5
Genes (103): TLR10, ARHGEF26, EFCAB12, NCK1, RNF43, NES, RPL6, NPEPL1, ANKRD1, SP3, SUMO4, SMAP2, HPD, NUDT3, CHD9, RDM1, FBXO38, TYR, SH2D4A, NRM, NHSL1, TTC21B, TMEM219, CPNE4, OR2M5, GRAMD1C, ARHGAP42, ZIC4, WIF1, KLRC4, IMPG2, COMMD5, ANO3, HJURP, MYH1, CCN2, OR2T4, PELO, ACSS3, SMCP, POU6F2, STARD6, DSG1, TENM3, PIWIL4, RGS5, PPP3R2, DZIP3, UBASH3A, CSN1S1, SPOCK3, AJUBA, STX19, PTPRD, PRKACB, SLC26A7, ORC4, ITGA1, C11orf65, SLC7A1, FGF7, NR1I2, DCDC2, MMAA, SFRP1, TMEM144, RHOBTB3, NUCKS1, STRA6, IQGAP2, FBXO34, MUC7, ATP5MJ, RP1, HSD3B1, PTPRQ, TMPRSS11B, KRTAP3-2, KRT80, PDE1C, ZNF814, EYS, PIK3CB, C2, PAPSS1, EDARADD, TTC19, TMEM81, ACTL6A, CNGA1, LYPD1, ZNF556, GRIP1, GPR65, DHRS9, TBPL1, BDNF, HNF4G, SPATS2, ATXN7L3B, ZNF106, AFP, AIG1
